Source: Rummagene, which extracts columns of genes from supplementary tables. Genes are given as human symbols even where the study used another organism, and not in the table's order.

Genes (12): BMS1, C9orf72, CD8B, EPC2, EXOC2, GRN, IRF4, MAPT, MOBP, SLCO1A2, STX6, TMEM106B
Column: v1.xml-Table_1-Gene

Paper: PMC3961542
